Paper: PMC13647284
Source: Rummagene, which extracts columns of genes from supplementary tables. Genes are given as human symbols even where the study used another organism, and not in the table's order.

Column: v1.xml-Table_6-Network_2
Genes (5): RAB11A, RAC2, UBC, GNB2, B2M

Column: v1.xml-Table_6-Network_4
Genes (5): RPL37A, RPL39, RPS25, RPL35, RPS17

Column: v1.xml-Table_6-Network_5
Genes (5): RPS6, RPL18A, RPS27, RPLP2, RPL19

Column: v1.xml-Table_6-Network_6
Genes (5): BST2, CXCR2, ISG15, OASL, IRF1

Column: v1.xml-Table_9-Network_2
Genes (5): RAC2, PXN, GNG10, ITGAL, CFLAR

Column: v1.xml-Table_9-Network_6
Genes (5): RPS6, RPS17, RPL12, RPL27, RPS12
